Paper: PMC10959978 (part 2 of 2)
Source: Rummagene, which extracts columns of genes from supplementary tables. Genes are given as human symbols even where the study used another organism, and not in the table's order.

Column: 41598_2024_56412_MOESM14_ESM.xlsx-prot_phospho_correl-Unnamed_2
Genes (1691): AAK1, AATF, ABCF1, ABI1, ABI2, ABRAXAS2, ACAP2, ACIN1, ACKR3, ACOT1, ACOT7, ACSL3, ACSS2, ADAM9, ADGRG6, ADIPOR2, ADIRF, ADNP, ADRM1, ADSL, ADSS2, AFF4, AGFG1, AHCTF1, AHSA1, AIFM1, AKAP10, AKAP11, AKAP13, AKAP8, AKAP9, AKR1C1, AKR7A2, AKTIP, ALDH4A1, ALDH9A1, ALDOC, ALG3, AMFR, AMPD2, ANAPC1, ANK3, ANKHD1, ANKIB1, ANKLE2, ANKRD11, ANKRD54, ANKS1A, ANKZF1, ANLN, ANP32A, ANXA1, ANXA4, AP3B1, APEH, APPL1, ARAF, ARFGAP1, ARFGAP2, ARFGAP3, ARFGEF1, ARFGEF2, ARFGEF3, ARFIP1, ARHGAP1, ARHGAP21, ARHGAP29, ARHGAP35, ARHGAP45, ARHGAP5, ARHGAP8, ARHGDIB, ARHGEF10, ARHGEF16, ARHGEF17, ARHGEF2, ARHGEF35, ARHGEF5, ARID1A, ARID1B, ARID3A, ARK2N, ARL6IP4, ARL6IP6, ARMCX3, ARPC1B, ARRB1, ARVCF, ASAP1, ASAP2, ASCC3, ASMTL, ASXL2, ATAD1, ATAD2, ATAD2B, ATF2, ATF6, ATF7, ATG9A, ATM, ATP13A1, ATP2A2, ATP5MF, ATP6V0A2, ATP7A, ATR, ATXN2, ATXN2L, AVEN, BAD, BAG3, BAG4, BAG6, BAIAP2L1, BAP1, BAZ1B, BAZ2A, BCAM, BCAR3, BCAS1, BCKDHA, BCL10, BCL2L12, BCLAF1, BCR, BICD2, BIRC6, BLOC1S3, BLTP3A, BLVRA, BLVRB, BMS1, BNIP2, BNIP3L, BOD1L1, BOLA1, BOP1, BPTF, BRAF, BRAP, BRAT1, BRD2, BRD3, BRD4, BRD9, BRI3BP, BRIP1, BRPF3, BUB3, BYSL, BZW2, C11orf52, C11orf98, C12orf43, C19orf33, C1orf198, C1orf226, C1orf52, C9orf78, CAAP1, CACYBP, CADPS2, CAMK2D, CAMK2G, CAMKK2, CAMLG, CAMSAP3, CAP1, CAPN15, CAPS, CAPZA1, CAPZB, CARHSP1, CASKIN2, CASZ1, CAV1, CBL, CBX3, CBX4, CBX5, CBX8, CCAR1, CCAR2, CCDC12, CCDC43, CCDC6, CCDC85C, CCDC86, CCDC9, CCDC93, CCNH, CCNK, CCNY, CCZ1, CD276, CD2AP, CD2BP2, CD44, CDAN1, CDC20, CDC37, CDC42BPB, CDC42BPG, CDC42EP1, CDC42EP4, CDC42SE1, CDC5L, CDCA3, CDK1, CDK11A, CDK13, CDK16, CDK17, CDK18, CDK5RAP2, CDK7, CDKN1B, CDKN2AIP, CDR2, CDS1, CDS2, CDV3, CDYL, CEBPZ, CELSR2, CENPA, CENPB, CENPC, CENPF, CEP350, CEP43, CEP55, CERS2, CETN2, CFL2, CGN, CHAF1B, CHAMP1, CHCHD3, CHCHD6, CHD2, CHD3, CHD4, CHD7, CHD9, CHEK1, CHERP, CHLSN, CHMP2B, CHMP7, CHTF18, CIAPIN1, CIC, CKAP5, CKMT1A, CLASP1, CLASP2, CLCN7, CLDN3, CLIC1, CLIP1, CLK3, CLK4, CLMN, CLN3, CLNS1A, CLTA, CLUH, CMTR1, CNKSR1, CNOT12, CNP, COBLL1, COG1, COG7, COIL, COMT, CPNE1, CPSF2, CPSF3, CPSF7, CREB1, CREBBP, CRIP2, CRK, CROCC, CRTC2, CSNK1A1, CSNK1D, CSNK1E, CSNK2B, CSRP1, CSTF3, CTNNA1, CTNNAL1, CTNNB1, CTPS1, CTPS2, CTR9, CTTN, CTTNBP2NL, CTU2, CUL4A, CUL4B, CWC22, CYB561, CYB5R3, DAB2IP, DAGLB, DAP, DARS1, DBI, DBN1, DBNDD1, DBNL, DCDC2, DCK, DCLK1, DCP1A, DCP1B, DCTN2, DCTPP1, DCUN1D5, DDA1, DDX10, DDX18, DDX20, DDX21, DDX23, DDX39A, DDX41, DDX42, DDX46, DDX50, DDX51, DEF6, DEK, DENR, DFFA, DGCR8, DHCR7, DHX16, DHX29, DHX34, DHX8, DICER1, DIDO1, DIP2B, DIP2C, DIS3L2, DKC1, DLG1, DLG5, DLGAP4, DMAP1, DMXL1, DNAJC1, DNAJC11, DNAJC19, DNAJC21, DNAJC6, DNAJC9, DNM1L, DNMT1, DNMT3A, DNPH1, DNTTIP2, DOCK1, DOCK5, DOCK6, DOP1B, DPF2, DPM1, DPYSL2, DR1, DSG2, DSP, DSTN, DTD1, DTNB, DTX3L, DUT, DVL2, DYNC1LI1, DYNC1LI2, EAPP, EBAG9, ECT2, EDC3, EDC4, EEF1AKMT2, EEF1B2, EEF2K, EFHD2, EFR3B, EGFR, EHBP1, EHBP1L1, EI24, EIF1AD, EIF2AK3, EIF2B4, EIF2B5, EIF2S2, EIF3B, EIF3C, EIF3E, EIF3F, EIF3G, EIF3H, EIF3J, EIF4A3, EIF4B, EIF4EBP1, EIF4G1, EIF4G3, EIF4H, EIF5, EIF5B, EIF6, ELAVL1, ELF1, ELK1, ELOA, EMD, EML1, EML3, EML4, ENAH, ENO2, EP300, EP400, EPB41L2, EPHA1, EPHA2, EPHB4, EPN1, EPN2, EPN3, EPS15, EPS8, EPS8L1, ERCC6, ERCC6L, ERGIC2, ERMP1, ESF1, ESRP2, ESYT2, ETHE1, ETV3, EVPL, EXOC1, EXOC2, EXOC8, EXOSC7, F11R, FADD, FAF1, FAM114A1, FAM114A2, FAM177A1, FAM53C, FARP1, FAT1, FBL, FBXL6, FBXO4, FBXW9, FGD1, FGD3, FGFR1, FGFR4, FH, FHIP1B, FHOD1, FIGNL1, FILIP1L, FKBP15, FKBP1A, FKBP3, FKBP5, FLCN, FLII, FLVCR1, FLYWCH2, FNBP1, FNBP1L, FNBP4, FNTB, FOSL2, FOXK1, FOXK2, FOXP4, FRK, FRS2, FRYL, FTH1, FTO, FTSJ1, FTSJ3, FUBP1, FUBP3, FUNDC1, FUNDC2, FXR1, FXR2, G3BP1, GAB2, GAS2L3, GATA3, GATAD2A, GATAD2B, GBF1, GCC2, GCFC2, GCLC, GEN1, GFPT1, GFRA1, GID8, GIGYF1, GINS2, GIPC1, GLCCI1, GLCE, GLS, GLUL, GNB2, GNG10, GNG12, GNG5, GNL1, GNL3L, GOLGA1, GOLGA4, GOLM1, GPAM, GPATCH1, GPATCH4, GPATCH8, GPHN, GPKOW, GPRC5A, GPRC5C, GPS1, GPX1, GRAMD4, GRB10, GREB1, GRK2, GRWD1, GSE1, GSK3A, GSK3B, GSTM3, GTF2F1, GTF2I, GTF3C2, GTF3C3, GTF3C4, GTPBP1, GTPBP6, GYS1, H1-10, H1-2, H1-3, H1-4, H1-5, H3C15, HACD3, HAPSTR1, HARS2, HCFC1, HDAC1, HDAC3, HDGF, HDGFL3, HDLBP, HEATR6, HEBP2, HELZ, HELZ2, HERC1, HGH1, HID1, HIRIP3, HLA-A, HMCES, HMG20A, HMGA1, HMGCS1, HMGXB4, HMOX1, HNRNPLL, HNRNPUL2, HOMEZ, HOOK1, HOXC10, HP1BP3, HPS5, HS1BP3, HSD17B4, HSD17B7, HSF1, HSPB8, HSPH1, HTATSF1, HTT, IARS1, IGF1R, IGF2R, IGFBP5, IL6ST, ILF3, ILKAP, IMPDH1, IMPDH2, INCENP, INF2, ING5, INPP4B, INTS1, INTS10, INTS12, INTS5, IQGAP2, IQSEC2, IRF2BP1, IRF2BP2, IRF2BPL, IRS1, IRS2, IRX5, ITGB4, ITPK1, ITPR2, ITPR3, IVNS1ABP, JUNB, JUND, JUP, KANK2, KARS1, KAT6A, KAT7, KATNIP, KCMF1, KDF1, KDM1A, KDM1B, KDM2A, KDM3A, KDM4B, KDM5B, KDM6A, KGD4, KHDRBS1, KHSRP, KIAA1217, KIAA1671, KIF11, KIF13A, KIF13B, KIF1A, KIF1B, KIF1C, KIF3A, KIF4A, KIFC1, KLC1, KMT2A, KMT2C, KNOP1, KPNA2, KPNA3, KPNA4, KPNA6, KRI1, LAD1, LAMTOR1, LARP1, LARP4B, LASP1, LCP1, LDLRAP1, LEMD2, LEMD3, LGALS1, LIG1, LIMD1, LIN9, LLGL2, LMCD1, LMNB2, LMO7, LPIN2, LPP, LRBA, LRCH4, LRIF1, LRIG1, LRP2, LRRC47, LRRFIP2, LRWD1, LSM1, LSM12, LSR, LTO1, LUC7L2, LUC7L3, LUZP1, LXN, LYSMD2, MACC1, MACROH2A1, MACROH2A2, MAGED2, MAGI1, MAK16, MAP1B, MAP1S, MAP2, MAP2K2, MAP3K2, MAP3K4, MAP3K6, MAP4K2, MAP4K4, MAP4K5, MAP7, MAP7D1, MAP7D3, MAPK13, MAPK1IP1L, MAPRE3, MARCKS, MARCKSL1, MASTL, MAVS, MBD1, MBD2, MBD3, MBOAT7, MCM2, MCM3, MCM3AP, MCM4, MCM6, MCRIP1, MCRS1, MDN1, MECOM, MED1, MED12, MED13, MED14, MED24, MEPCE, MESD, METTL16, METTL3, MFAP1, MFF, MGME1, MGP, MGRN1, MIA3, MICALL1, MIDEAS, MIOS, MISP, MISP3, MKI67, MKRN2, MLF2, MLLT1, MLPH, MME, MOCOS, MOCS2, MOCS3, MOV10, MPDZ, MPG, MPHOSPH10, MPHOSPH6, MPHOSPH8, MPP7, MPST, MPZL2, MREG, MRGBP, MRPS17, MRTFA, MRTFB, MSH6, MSL1, MTA2, MTA3, MTCH1, MTCL2, MTDH, MTFR1, MTMR10, MTMR12, MTMR3, MTMR6, MTOR, MTRES1, MTSS2, MUC5B, MVD, MVP, MYBBP1A, MYEF2, MYH14, MYL12A, MYO1C, MYO5A, MYO6, MYO9B, MYOF, N4BP3, NAB2, NACA, NAGK, NANS, NAP1L4, NAPA, NASP, NBEAL2, NBN, NCAM2, NCAPD2, NCAPG, NCAPH, NCAPH2, NCBP1, NCBP3, NCOA2, NCOA3, NCOA5, NCOR1, NDC80, NDE1, NDRG1, NDUFV3, NECTIN1, NECTIN2, NEDD1, NEDD4, NEK9, NELFA, NELFB, NF1, NFATC2, NFATC2IP, NFKBIE, NFXL1, NFYA, NGDN, NHERF1, NHSL3, NIBAN1, NIBAN2, NIFK, NIPBL, NKAP, NKTR, NMD3, NME3, NMNAT1, NOC2L, NOC3L, NOL3, NOL9, NOM1, NONO, NOP2, NOP56, NOP58, NOPCHAP1, NOTCH2, NPDC1, NPY1R, NR2C2, NR2F6, NRBP1, NRDC, NSD1, NSD3, NSFL1C, NSUN2, NSUN4, NUCB1, NUCKS1, NUF2, NUFIP2, NUMA1, NUP107, NUP133, NUP155, NUP210, NUP214, NUP35, NUP50, NUP58, NUP88, OARD1, OCIAD1, OCLN, OGFR, OPHN1, OSBP, OSBPL11, OSBPL8, OSTF1, OTUD7B, OXR1, OXSR1, PA2G4, PACS1, PACS2, PACSIN3, PAFAH1B3, PAICS, PAK1, PAK2, PAK4, PALLD, PANK2, PANK4, PAPOLA, PAPOLG, PARD6B, PARP10, PARP14, PARP4, PAWR, PAXIP1, PAXX, PBK, PBRM1, PCBP1, PCDH1, PCDH7, PCF11, PCIF1, PCK2, PCNX3, PCYT1A, PDAP1, PDCD4, PDCD5, PDCL3, PDHA1, PDLIM1, PDLIM2, PDLIM5, PDS5A, PDXDC1, PDZRN3, PEA15, PELP1, PEX19, PFDN4, PFKL, PGAM5, PGM2, PGM2L1, PGM3, PGR, PGRMC1, PGRMC2, PHACTR2, PHACTR4, PHAX, PHB2, PHC3, PHF10, PHF2, PHF3, PHIP, PHKA2, PHKB, PHLDA2, PHLDB2, PHRF1, PI4K2A, PI4KA, PIEZO1, PIK3C2A, PIK3C2B, PIP4P1, PIP4P2, PKN1, PKN2, PKP3, PKP4, PLCD3, PLCG1, PLEKHA5, PLEKHA6, PLEKHA7, PLEKHF1, PLEKHF2, PLEKHG3, PLP2, PLPBP, PLPP6, PLXNA3, PMVK, PNKP, PNN, POF1B, POGZ, POLA1, POLDIP2, POLR1F, POLR1G, POLR2A, POP1, PPA2, PPAN, PPFIA1, PPFIBP1, PPIL4, PPL, PPM1D, PPM1H, PPP1CA, PPP1CB, PPP1R10, PPP1R11, PPP1R12C, PPP1R13B, PPP1R13L, PPP1R14B, PPP1R18, PPP1R2, PPP1R37, PPP1R3D, PPP1R9A, PPP1R9B, PPP2R5A, PPP2R5D, PPP4R3A, PPP6R1, PPP6R3, PRAG1, PRCC, PREX1, PRKAA1, PRKAA2, PRKAB1, PRKAR1B, PRKAR2A, PRKAR2B, PRKCD, PRKRA, PRMT3, PRMT6, PRP4K, PRPF3, PRPF38A, PRPF38B, PRPF40A, PRPSAP1, PRR12, PRR15, PRR36, PRRC2A, PRRC2B, PSD4, PSEN1, PSIP1, PSMA1, PSMA3, PSMA4, PSMA5, PSMB10, PSMB5, PSMC3, PSMD2, PSME2, PSMF1, PTDSS1, PTDSS2, PTGFRN, PTK2, PTMA, PTMS, PTPN1, PTPN2, PTPN23, PTPN3, PTPRA, PTPRK, PUM1, PURB, PUS1, PWP1, PWWP2A, PYGO2, QSER1, QSOX2, R3HDM1, R3HDM2, RAB11FIP1, RAB12, RAB13, RAB18, RAB1B, RAB2A, RAB31, RAB3GAP1, RAB7A, RABGAP1, RABGEF1, RABGGTB, RABL6, RACGAP1, RAD18, RAD23B, RAD9A, RAF1, RALBP1, RALGPS2, RALY, RAMAC, RANBP10, RANBP2, RANBP3, RAP1GAP, RAPGEF6, RAPH1, RAVER1, RB1, RBBP6, RBBP7, RBBP8NL, RBCK1, RBL2, RBM10, RBM12, RBM12B, RBM14, RBM15, RBM15B, RBM17, RBM25, RBM27, RBM3, RBM33, RBM4, RBM4B, RBM5, RBM6, RBM7, RBMX, RBSN, RCC2, RCOR1, RECQL5, REEP3, REEP4, REEP5, RELCH, REPS1, RER1, RERE, RETREG2, RETREG3, REXO4, RFC1, RHBDD1, RHBDF1, RHOC, RIF1, RING1, RIOK1, RIOK3, RIPK2, RMDN3, RNASEH2C, RNF113A, RNF139, RNF169, RNF20, RNF213, RNF25, RNH1, RNMT, RNPEP, ROCK2, RPAP3, RPL12, RPL13, RPL14, RPL18A, RPL22L1, RPL23A, RPL24, RPL3, RPLP0, RPLP2, RPP30, RPRD1B, RPRD2, RPS10, RPS2, RPS20, RPS27, RPS27A, RPS3A, RPS6, RPS6KA3, RPS6KA4, RPS6KB2, RPS6KC1, RPS8, RPUSD2, RRAGB, RRAGC, RRBP1, RREB1, RRP15, RRP1B, RRP36, RRP8, RRP9, RSL1D1, RTF1, RTKN, RTN4, RUNDC1, RYBP, S100A13, S100A16, S100A6, SAAL1, SACK1B, SACK1F, SACK1G, SACK1H, SAFB, SAFB2, SAMD1, SAMD4B, SAMHD1, SAP130, SAP30, SAP30BP, SART1, SASH1, SAV1, SBNO1, SCAF1, SCAF8, SCAMP2, SCAMP3, SCAP, SCFD1, SCML2, SCRN2, SCYL1, SCYL2, SCYL3, SDC1, SEC22B, SEC23IP, SEC31A, SEC61B, SEC62, SENP3, SERBP1, SERINC1, SERPINB6, SET, SETD1A, SETD1B, SF1, SF3A1, SF3A3, SF3B1, SF3B2, SFPQ, SFSWAP, SGPP1, SGTA, SGTB, SH2D4A, SH3BP1, SH3KBP1, SHARPIN, SHCBP1, SHROOM2, SHROOM3, SIGIRR, SIN3A, SIPA1L1, SIPA1L2, SIPA1L3, SIX4, SKIC2, SLAIN2, SLC12A7, SLC12A9, SLC15A4, SLC16A1, SLC25A11, SLC27A3, SLC29A1, SLC30A1, SLC30A6, SLC35B1, SLC35B2, SLC35F6, SLC38A1, SLC3A2, SLC44A2, SLC4A1AP, SLC6A14, SLC7A5, SLC9A1, SLC9A7, SLIRP, SLTM, SMAD2, SMAD3, SMAD5, SMARCA2, SMARCA4, SMARCA5, SMARCC1, SMC4, SMG9, SMTN, SMYD3, SNAP23, SNAPIN, SNCG, SNIP1, SNRNP27, SNRNP70, SNTB2, SNW1, SNX12, SNX17, SNX2, SNX24, SNX27, SNX9, SORBS3, SOS1, SOWAHC, SP1, SP100, SPAG1, SPANXA1, SPDEF, SPECC1L, SPEN, SPICE1, SPIN1, SPTBN2, SQSTM1, SRCAP, SRFBP1, SRGAP1, SRGAP2, SRPK1, SRPK2, SRRM2, SRSF11, SRSF4, SRSF6, SRSF9, SSB, SSH3, SSR3, SSRP1, ST13, STAG1, STAG2, STAM, STARD10, STAT1, STBD1, STC2, STIM1, STIM2, STK10, STK11, STK11IP, STK24, STK26, STK3, STK39, STMN1, STRIP1, STRN3, STT3B, STUB1, STX10, STX17, STX18, STX4, STX6, STX7, SUB1, SUDS3, SUGP1, SUGP2, SUMO1, SUPT5H, SUPT6H, SUPV3L1, SURF2, SUZ12, SYAP1, SYMPK, SYNE2, SYNJ2, SYTL1, SYTL5, SZRD1, TAB2, TACC1, TACC2, TACC3, TACSTD2, TAF2, TAF3, TAF7, TALDO1, TANC2, TANK, TAOK3, TARS1, TASOR, TASOR2, TBC1D1, TBC1D10A, TBC1D10B, TBC1D15, TBC1D25, TBC1D30, TBC1D4, TBC1D5, TBC1D9, TBC1D9B, TBX2, TC2N, TCEA3, TCEAL3, TCEAL4, TCF20, TCF3, TCP1, TEAD1, TEAD3, TERF2, TERF2IP, TEX2, TFAP2C, TFAP4, TFIP11, TFPT, TGOLN2, THOC1, THOC2, THOC5, THOP1, THRAP3, THUMPD1, TIMELESS, TJP1, TK1, TLE1, TLN1, TLN2, TMBIM1, TMC4, TMCC1, TMEM115, TMEM132A, TMEM134, TMEM184B, TMEM185B, TMEM192, TMEM201, TMEM230, TMEM238, TMEM248, TMEM94, TMF1, TMOD3, TMPO, TMSB4X, TMX1, TMX2, TNFAIP8, TNFRSF21, TNIP1, TNRC18, TNRC6B, TNS3, TOE1, TOM1L1, TOMM20, TOMM22, TOMM34, TOMM70, TOP1, TOP2A, TOP2B, TOR1AIP1, TOX4, TP53BP1, TP53BP2, TP53I11, TP53RK, TPBG, TPCN1, TPD52, TPD52L1, TPM1, TPMT, TPR, TPRN, TPX2, TRA2A, TRA2B, TRAF2, TRAPPC12, TRIM16, TRIM24, TRIM25, TRIM47, TRIM56, TRMT1, TRMT1L, TRPS1, TRRAP, TRUB1, TSC22D4, TSNAX, TSPAN13, TSSC4, TTC9, TTK, TUT1, TWF2, TXLNA, TXLNG, U2AF2, U2SURP, UACA, UBAP1, UBAP2L, UBE2J1, UBE2O, UBE2Z, UBE4B, UBL4A, UBL7, UBR1, UBR4, UBR5, UBXN7, UCHL3, UFD1, UGP2, UHRF1, UNC93B1, UNG, UNK, UPF1, UQCRC1, URGCP, USP10, USP24, USP32, USP36, USP38, USP39, USP5, USP6NL, UTP11, UTP14A, UTP18, UTP20, UTP3, VAMP3, VAMP8, VANGL1, VAPA, VAPB, VAV2, VCL, VCPIP1, VDAC3, VGF, VIRMA, VPS11, VPS13B, VPS26A, VPS35, VPS51, WAC, WAPL, WASHC2C, WASL, WBP11, WDR13, WDR20, WDR33, WDR4, WDR44, WDR46, WDR47, WDR48, WDR55, WDR7, WDR70, WDR75, WDTC1, WFS1, WIPF2, WIZ, WRAP53, WRNIP1, WTAP, XPC, XPO1, XPO4, XRCC1, YBX1, YBX3, YEATS2, YRDC, YTHDC2, YTHDF2, YWHAB, YWHAG, YY1, ZBTB7A, ZC3H11A, ZC3H14, ZC3H18, ZC3H4, ZC3H8, ZC3HC1, ZCCHC17, ZCRB1, ZDHHC5, ZFP36L2, ZFP91, ZFR, ZFYVE16, ZHX2, ZKSCAN1, ZMYM2, ZMYM3, ZMYM4, ZNF148, ZNF217, ZNF281, ZNF316, ZNF318, ZNF384, ZNF428, ZNF512B, ZNF592, ZNF609, ZNF622, ZNF668, ZNF687, ZNF703, ZNF740, ZNF800, ZNF830, ZNHIT6, ZNRF2, ZRANB2, ZSWIM8, ZZEF1
